Paper: PMC8494219
Gene lists read by software from the paper's tables and supplementary files (Rummagene). Names were converted to human gene symbols, whatever the organism studied; row order is not kept.

Column: supp_gr.275569.121_Supplemental_Table_S1.xlsx-AIBS_Ref76_NSForest_v1_3_Result-Unnamed_3
Genes (53): ADAM28, ADAM33, ADAMTSL1, ALCAM, ANGPT1, AQP4, CACNA2D1, CBLN2, CCK, CNR1, CNTN5, CSMD3, DDR2, ERBB4, EYS, FBN2, GPM6A, GRIK1, HS3ST4, HTR2C, INPP4B, IQGAP2, ITIH5, KIT, LHFPL3, MEPE, NDST4, NMU, NPFFR2, NPY, OLFML2B, PENK, PLCH1, POSTN, PRR16, RELN, RFX3, SCUBE1, SLC9A9, SLIT2, SORBS2, SPHKAP, SST, ST18, SULF1, TAC3, THEMIS, THSD7A, THSD7B, TMEM255A, TRHDE, VIP, ZNF804B

Column: supp_gr.275569.121_Supplemental_Table_S1.xlsx-AIBS_Ref76_NSForest_v1_3_Result-Unnamed_4
Genes (55): ADAMTS17, ADGRG6, ALK, CA8, CBLN4, CDH12, CDH9, CNR1, CNTNAP5, COL22A1, CPLX3, DACH2, DCN, DGKB, DLC1, DPP10, EDIL3, EMCN, ERBB4, ESRRG, FGF12, GPC5, HS6ST3, IL1RAPL2, KCNG2, LHFPL3, LINGO2, MOXD1, NBEA, NFIA, PCLO, PDGFD, PDZRN4, PHACTR2, PIEZO2, RGS5, SEMA3C, SEMA3E, SLC1A2, SLC22A24, SNTB1, SORCS1, SPHKAP, SPON1, STK32A, SYT10, TAC3, THSD7B, TRPC4, TRPC6, TRPM3, UNC5D, VCAN, ZMAT4, ZNF385D

Column: supp_gr.275569.121_Supplemental_Table_S1.xlsx-AIBS_Ref76_NSForest_v1_3_Result-Unnamed_5
Genes (28): ASIC2, CACNB2, CALCRL, CCDC141, CDH13, CNTN3, COL12A1, DPYD, EFEMP1, GRB14, GRID2, GRIK2, GRIP1, HTR4, KCTD8, LYPD6, PCDH7, PCP4, PDE4D, SEMA6D, SLC17A8, SLC7A5, SORCS3, TBL1X, TENM1, TMEM178B, TRPC4, VAT1L

Column: supp_gr.275569.121_Supplemental_Table_S3.xlsx-NSForest_v2_Binary_scores_Suppl-Unnamed_1
Genes (597): ABCB1, ABI3BP, ABTB3, ACVR1C, ADAM28, ADAM33, ADAMTS17, ADAMTS19, ADAMTS20, ADAMTS5, ADAMTSL1, ADAMTSL3, ADARB2, ADGRB3, ADGRG6, ADGRV1, AKAIN1, ALCAM, ALK, ALKAL2, ANGPT1, ANKFN1, ANKRD34B, ANKS1B, ANO3, ANTXR2, ANXA1, ANXA2, ANXA3, APBB1IP, AQP4, ARHGAP15, ARHGAP18, ARHGAP24, ARHGAP36, ARL15, ASIC2, ASTN2, ATP10A, ATP6V1C2, ATP8B4, B3GALT1, B4GALT6, BARX2, BCHE, BMP3, BRINP3, C1QL2, C8orf34, CA10, CA8, CACHD1, CACNA1A, CACNA2D1, CACNA2D3, CACNB2, CADM2, CADPS2, CALB1, CALB2, CALCRL, CAMK2D, CARNS1, CBLN1, CBLN2, CBLN4, CCBE1, CCDC141, CCDC178, CCDC68, CCK, CCN2, CCNG2, CD163L1, CD200R1L, CD36, CD74, CDH10, CDH12, CDH13, CDH18, CDH4, CDH8, CDH9, CDHR1, CDKN1C, CERCAM, CFAP161, CFAP47, CHL1, CHRM2, CHRM3, CHRNA2, CHRNA6, CHRNA7, CHST8, CHST9, CLU, CMTM8, CNDP1, CNGB1, CNR1, CNTN3, CNTN4, CNTN5, CNTNAP2, CNTNAP3, CNTNAP3B, CNTNAP5, COBLL1, COL11A1, COL12A1, COL15A1, COL16A1, COL19A1, COL21A1, COL22A1, COL24A1, COL5A2, COL5A3, COLEC12, CORT, CPED1, CPLX3, CPNE4, CRH, CRHBP, CRYBG3, CRYM, CSF1R, CSMD1, CSMD3, CTNNA2, CTNNA3, CTNND2, CUX1, CUX2, CX3CR1, CXCL14, DACH1, DACH2, DCC, DCLK2, DCN, DCSTAMP, DDI2, DDR2, DGKB, DLC1, DLGAP1, DLX1, DOCK4, DOCK8, DPP10, DPP6, DPYD, DSCAM, DTNA, EDIL3, EDNRA, EGF, EGFL7, EMCN, ENPP2, EPAS1, EPB41L4A, EPHA5, EPHA6, EPN2, ERBB4, ERC2, EREG, ERG, ESRRG, EYA1, EYA4, EYS, FAM13A, FAM89A, FAT1, FBN2, FBXL7, FBXW8, FGF12, FGF13, FGFR3, FLT1, FNDC3A, FRAS1, FREM1, FRMPD4, FSTL4, FSTL5, FYB1, GABRG1, GABRG3, GAD1, GALNT13, GALNT17, GALNTL6, GAS2L3, GBE1, GFAP, GGH, GLI3, GLIS3, GLP1R, GLP2R, GPC5, GPC6, GPCPD1, GPHN, GPM6A, GPR149, GPR158, GPR83, GREB1L, GRIA1, GRIA2, GRIA4, GRID2, GRIK1, GRIK2, GRIN2A, GRIN3A, GRIP1, GRM1, GRM7, GRM8, GULP1, HAPLN1, HCRTR2, HGF, HPGD, HPSE2, HRH3, HS3ST3A1, HS3ST4, HS6ST3, HTR1E, HTR1F, HTR2C, HTR4, HYDIN, ID3, ID4, IGFBP3, IGFBP5, IGFBP7, IL1RAPL2, IL26, INPP4B, INPP5D, IQGAP2, IRS4, ITGA1, ITGA11, ITGA8, ITIH5, ITPR2, KCNAB1, KCNB2, KCNC2, KCND2, KCNG2, KCNH7, KCNH8, KCNIP4, KCNK13, KCNK2, KCNN2, KCNQ5, KCNT2, KCTD16, KCTD8, KHDRBS2, KIAA1217, KIF26B, KIRREL3, KIT, KLF12, KLHL13, KLHL29, KLHL5, LAMA2, LAMP5, LCORL, LDB2, LHFPL3, LINGO2, LMO3, LOC105377864, LPAR6, LRMDA, LRP1B, LRRC4C, LRRC63, LRRTM4, LRTM3, LTBP1, LUZP2, LYPD1, LYPD6, MAGI2, MBP, MC4R, MCTP1, MCTP2, MDFIC, MEF2C, MEGF10, MEIS2, MEPE, MET, METAP1D, MGAT4C, MKX, MME, MMP16, MOBP, MOG, MOXD1, MPPED2, MSRA, MT1F, MYBPHL, MYO5B, NBEA, NCAM2, NDNF, NDST4, NELL1, NETO2, NFIA, NIBAN1, NKAIN2, NLGN1, NMBR, NMU, NOG, NOS1, NOX4, NPAS3, NPFFR2, NPNT, NPR3, NPY, NPY2R, NR3C2, NR4A2, NRG1, NRG3, NRXN1, NRXN3, NTM, NTN4, NTNG1, NTNG2, NXPH1, OCA2, OLFM3, OLFML2B, OR51B5, OTOF, OTOGL, OXR1, PALMD, PAWR, PBX1, PCDH10, PCDH15, PCDH17, PCDH18, PCDH7, PCLO, PCOLCE2, PCP4, PCSK5, PDE1A, PDE3A, PDE4D, PDGFD, PDGFRA, PDLIM5, PDZD2, PDZRN3, PDZRN4, PENK, PHACTR1, PHACTR2, PHLDB2, PIEZO2, PIK3C2G, PKD2L1, PKP2, PLAGL1, PLCB1, PLCB4, PLCE1, PLCH1, PLCXD3, PLCZ1, PLD5, PLEKHH2, PLP1, POSTN, POU3F1, PPARGC1A, PPP1R1C, PRELID2, PRKD1, PRKG1, PROM1, PROS1, PRR16, PRRX1, PRSS12, PRUNE2, PTCHD4, PTGER3, PTH2R, PTHLH, PTPRD, PTPRM, PTPRO, PTPRT, PTPRZ1, PVALB, PXDN, QRFPR, RAB3B, RALYL, RANBP3L, RASGRF2, RBM20, RBMS3, RELN, RFX3, RGMB, RGS12, RGS16, RGS5, RGS6, RGS8, RIT2, RNF144B, RNF220, ROBO1, ROBO2, ROBO3, RORA, RPRM, RSPO3, RUNX2, RXRG, RYR3, SCGN, SCML4, SCN5A, SCN7A, SCTR, SCUBE1, SDK1, SDK2, SEMA3A, SEMA3C, SEMA3D, SEMA3E, SEMA5A, SEMA6D, SERPINI2, SEZ6, SFMBT2, SFRP1, SFXN5, SGCD, SGCZ, SH3RF2, SHISA8, SLC15A5, SLC16A9, SLC17A8, SLC1A2, SLC1A3, SLC22A3, SLC24A4, SLC35F1, SLC35F3, SLC35F4, SLC38A11, SLC44A1, SLC4A4, SLC6A1, SLC7A11, SLC7A5, SLC9A2, SLC9A9, SLIT2, SLITRK4, SLITRK6, SMOC1, SMYD1, SMYD2, SNTB1, SNTG1, SORBS2, SORCS1, SORCS3, SOX5, SOX6, SP8, SPAG17, SPHKAP, SPOCK1, SPOCK3, SPON1, SPP1, SRGAP2B, SRL, SST, ST18, ST6GALNAC5, STK32A, STPG2, STT3B, STXBP6, SULF1, SULF2, SV2C, SYK, SYNPR, SYT1, SYT10, SYT2, SYTL5, TAC1, TAC3, TACR1, TAFA1, TAFA2, TCF4, TENM1, TENM2, TENM3, TESC, TF, TFEC, TGFBR2, TH, THEMIS, THSD7A, THSD7B, TJP2, TLL1, TMEM108, TMEM132C, TMEM132D, TMEM144, TMEM255A, TMTC2, TNNT2, TNR, TOX, TPBG, TRA, TRABD2A, TRHDE, TRIM22, TRPC3, TRPC4, TRPC6, TRPM3, TSHZ2, TSPAN12, TTN, TWIST2, TYR, UBR2, UNC13C, UNC5D, VCAN, VIP, VWC2L, VWDE, WDR49, WIF1, WNT16, XYLT1, YJEFN3, ZBBX, ZBTB20, ZFHX3, ZFPM2, ZMAT4, ZNF385D, ZNF804A, ZNF804B

Column: supp_gr.275569.121_Supplemental_Table_S2.xlsx-Sheet1-Unnamed_4
Genes (54): ADGRG6, AKAIN1, ANGPT1, ANKFN1, ANKRD34B, ANXA1, ARHGAP36, CCDC68, CNR1, COL15A1, CPED1, CPLX3, CSF1R, CUX2, DACH2, DCN, EMCN, ENPP2, EYA4, EYS, GGH, HPGD, HTR2C, IQGAP2, ITGA11, KCNH8, KIT, LRRC63, LYPD6, MT1F, NDNF, NMU, NPFFR2, NPY, NR4A2, OLFML2B, PALMD, PCDH15, PCP4, PENK, QRFPR, RPRM, SLC15A5, SLC7A11, SLC9A2, SLC9A9, SP8, SPON1, SPP1, SULF1, TAC3, TGFBR2, TNNT2, TWIST2

Column: supp_gr.275569.121_Supplemental_Table_S2.xlsx-Sheet1-Unnamed_5
Genes (48): ABI3BP, ADAM33, ADAMTSL1, APBB1IP, BARX2, CALCRL, CBLN2, CBLN4, CCDC141, CERCAM, COL15A1, CPED1, CPLX3, CUX2, FAM89A, FBN2, FREM1, GAS2L3, HGF, HPSE2, ID3, IGFBP3, IGFBP7, IL26, MME, NPNT, NTNG1, PAWR, PCDH18, PDGFRA, PIK3C2G, PKD2L1, PLCXD3, PROM1, PXDN, RBM20, SCML4, SEMA3C, SLC17A8, SLC1A3, SNTB1, STK32A, SV2C, TAC1, TH, TMEM255A, TSHZ2, VIP

Column: supp_gr.275569.121_Supplemental_Table_S2.xlsx-Sheet1-Unnamed_6
Genes (18): BCHE, COL5A2, CPED1, CXCL14, ERG, GPC5, LRTM3, MEGF10, MEPE, MOXD1, NOS1, NPFFR2, NPY2R, PRSS12, SLC22A3, SLITRK6, TAC3, THEMIS
